Paper: PMC9886283 (part 17 of 238)
Gene lists read by software from the paper's tables and supplementary files (Rummagene). Names were converted to human gene symbols, whatever the organism studied; row order is not kept.

Column: Table1.XLSX-target_module_up_symbol-Unnamed_185
Caption: Click here for additional data file
Genes (2472): AAGAB AAK1 AARS1 AATF ABCA1 ABCB9 ABCC2 ABCC5 ABCC6 ABCE1 ABCG4 ABHD4 ABHD6 ABR ACACA ACAD10 ACADM ACAN ACAT1 ACBD3 ACBD4 ACE ACOX1 ACOX3 ACSL1 ACTN1 ACTN3 ACTN4 ACTR6 ACVR1 ADAM11 ADAM17 ADAM30 ADAMDEC1 ADAMTS3 ADAMTSL4 ADARB2 ADAT1 ADCK2 ADCY1 ADCY3 ADD1 ADGRB2 ADGRB3 ADGRE5 ADGRL2 ADGRL3 ADGRL4 ADH1B ADH1C ADH5 ADI1 ADIRF ADM2 ADO ADRA2C ADRB2 ADSL AEN AFF4 AFG3L2 AGBL5 AGFG1 AGL AGO3 AGPAT4 AHCTF1 AHSA1 AIDA AIMP2 AIP AIRIM AK2 AKAP1 AKAP17A AKAP5 AKAP6 AKAP8L AKIRIN1 AKR1C2 ALDH1A1 ALDH1B1 ALDOC ALG3 ALG6 ALG8 ALKBH1 ALMS1 ALOX5AP ALOXE3 AMFR AMPD1 AMPH AMT ANAPC13 ANAPC5 ANGEL1 ANGEL2 ANGPTL2 ANKFY1 ANKH ANKMY1 ANKRD12 ANKRD2 ANKRD36 ANKRD46 ANKRD6 ANO1 ANO10 ANO2 ANP32E ANXA5 ANXA7 AOPEP AP1B1 AP3D1 AP3M2 AP4E1 AP5Z1 APBA3 APBB2 APBB3 APC2 API5 APLP1 APMAP APOBR APOLD1 APP APPBP2 APRT APTX AR ARF4 ARFGEF1 ARFGEF2 ARGLU1 ARHGAP19 ARHGAP25 ARHGDIB ARHGEF11 ARHGEF15 ARHGEF17 ARHGEF2 ARHGEF3 ARID3B ARID4B ARID5A ARID5B ARK2N ARL14 ARL2BP ARL3 ARL4D ARL6IP1 ARL6IP4 ARL6IP5 ARMC6 ARMCX1 ARMCX3 ARMCX5 ARMCX6 ARNT ARPC1A ARPC1B ARPC2 ARPC5L ARSF ARSJ ASCC3 ASL ASPH ASTE1 ATAD2 ATG13 ATG2A ATIC ATN1 ATOSB ATOX1 ATP1A2 ATP5MC1 ATP5MC2 ATP5MF ATP5MJ ATP5PD ATP6AP1 ATP6V0B ATP6V0D1 ATP6V0E1 ATP6V1E1 ATP6V1G1 ATPAF2 ATXN1 AURKA AVEN AVPR1A AZIN1 B3GALT4 B3GNT3 B4GALT4 BABAM2 BAG3 BAG5 BAIAP2 BANF1 BATF BATF3 BAZ1A BAZ1B BBC3 BBX BCAR3 BCAS3 BCKDK BCL10 BCL2A1 BCL2L11 BCL2L13 BCLAF1 BCORL1 BEST1 BET1 BICC1 BID BIK BIRC3 BIRC5 BLCAP BLK BMP4 BMX BNC1 BNIP3 BORA BRAF BRAP BRCA1 BRD1 BRD2 BRD3 BRF2 BRINP1 BRIP1 BRIX1 BRMS1 BRPF1 BRSK2 BSN BST2 BTAF1 BTBD8 BTG3 BUB1B BUB3 BYSL BZW1 BZW2 C11orf58 C14orf132 C19orf53 C1QBP C1S C2CD2L C2CD3 C2CD5 C2orf68 C3AR1 C4BPB C5 C5AR1 C8orf33 C9orf78 CA12 CA4 CA8 CA9 CACNA1H CACNG2 CACNG3 CAD CADM1 CALCOCO1 CALM3 CAMK1D CAMK1G CAMK2A CAMK4 CAND1 CAPN11 CAPN3 CAPN7 CAPNS1 CARF CARMIL1 CASC3 CASP10 CASP2 CASP5 CASP7 CASS4 CBFA2T3 CBL CBR3 CBS CBX3 CBY1 CC2D1A CCDC102B CCDC121 CCDC134 CCDC177 CCDC59 CCDC81 CCDC9 CCIN CCL16 CCNA1 CCNA2 CCNB1IP1 CCNC CCND1 CCNF CCNJL CCR1 CCR2 CCR4 CCT4 CCT6B CD19 CD2AP CD37 CD4 CD44 CD74 CD9 CDA CDC27 CDC34 CDC42EP3 CDC42SE1 CDC45 CDC50A CDC5L CDCA4 CDH15 CDH18 CDH2 CDH5 CDH6 CDIPT CDK1 CDK13 CDK14 CDK18 CDK2AP2 CDK5 CDK5R1 CDK6 CDKAL1 CDKL3 CDKN1A CDKN2AIP CDKN3 CDON CEBPZ CELF1 CELSR3 CENPA CENPB CENPE CENPT CEP104 CEP43 CEP55 CEP70 CEPT1 CERK CETN3 CFAP45 CFAP46 CFAP69 CFAP74 CFB CFLAR CGRRF1 CHAF1B CHD4 CHD5 CHEK2 CHGB CHI3L1 CHKA CHKB CHMP1B CHMP5 CHN1 CHRNA10 CHST8 CIAO3 CIAPIN1 CIB1 CIB2 CIITA CILP CISD1 CKAP2 CKAP5 CKLF CKMT2 CLBA1 CLCF1 CLCN2 CLCN7 CLDN10 CLDN5 CLDN8 CLEC10A CLEC2B CLEC3B CLEC5A CLEC7A CLN5 CLN6 CLN8 CLP1 CLSTN1 CMC2 CMTM6 CNDP2 CNGA1 CNIH4 CNN3 CNNM2 CNNM4 CNOT2 CNOT4 CNPY2 CNR2 COA1 COA4 COIL COL13A1 COL1A1 COL6A1 COLGALT1 COMMD10 COPA COPG1 COPS3 COPS8 COQ2 CORO1A CORT COX15 COX16 COX5A CPA3 CPEB1 CPLANE1 CPSF6 CPT1A CPT2 CPVL CRABP1 CRBN CRCT1 CREBL2 CREG1 CRIP1 CRTC3 CRY2 CRYBG2 CRYBG3 CRYZ CSE1L CSF1 CSGALNACT1 CSGALNACT2 CSNK1E CST3 CSTB CTC1 CTDSP1 CTF1 CTLA4 CTNNA2 CTNNAL1 CTR9 CTSF CTSK CTSO CTSS CTSV CTTN CUX2 CWF19L1 CWH43 CYB561 CYB5R1 CYFIP2 CYP19A1 CYP1B1 CYP20A1 CYP27B1 CYP2D6 CYP2R1 CYTH1 CYTH2 DAG1 DAPP1 DAXX DBF4 DBF4B DCAF1 DCAF4 DCK DCLK2 DCPS DCTD DCTN1 DCTN3 DCUN1D4 DCX DDR1 DDRGK1 DDX1 DDX10 DDX11 DDX39A DDX3X DDX42 DDX46 DDX54 DEFB1 DENND2D DENND5B DENND6B DFFA DFFB DGCR2 DHCR7 DHFR DHRS7B DHX16 DIP2A DIPK2B DIS3 DLD DLG2 DLG5 DLX5 DMAC2L DMTF1 DMXL1 DNAAF5 DNAI4 DNAI7 DNAJB12 DNAJC11 DNAJC15 DNAJC2 DNAJC7 DNAJC8 DNAJC9 DNASE1L1 DNM1 DNM1L DNMT1 DNMT3B DNPEP DOCK4 DOCK9 DOK5 DOLK DPF1 DPF2 DPYD DRC11 DRC9 DRICH1 DSCC1 DTX4 DUOX2 DUS1L DUSP10 DXO DYNC2I1 DYNLRB1 DYNLT3 DYRK2 DYRK3 DZANK1 E2F2 E2F4 E2F8 E4F1 EBNA1BP2 EBP ECHDC1 ECHS1 ECM2 EDEM1 EDF1 EDNRA EED EEF1A1 EEF1AKMT3 EEF1D EEF1E1 EEIG1 EFHD1 EFNA1 EFNA3 EFNA5 EFNB3 EFR3B EGF EHBP1 EHD1 EHF EHMT1 EIF2AK3 EIF2B2 EIF2S1 EIF3F EIF3G EIF3J EIF4A1 EIF4A3 EIF4EBP1 EIF4H ELAC2 ELAVL3 ELAVL4 ELF1 ELMO2 ELOVL4 ELP1 EMC2 EML3 EMP2 EN1 ENPP1 ENPP2 ENPP4 ENTPD1 ENTREP1 ENTREP2 EPB41L3 EPB41L5 EPHA3 EPHA5 EPHB1 EPHB4 EPN3 EPOR EPRS1 ERAP1 ERBB4 ERBIN ERCC5 ERG28 ERGIC3 ERH ERI2 ERMP1 ERN1 ESPL1 ESRP1 ESRRG ETF1 ETV1 ETV3 EXOC2 EXOC5 EXOC7 EXOSC9 EZH2 F2R FAAP100 FABP7 FAIM FAM110B FAM111A FAM162A FAM163A FAM168B FAM20B FAM234B FAM50A FAM53B FAM8A1 FANCG FARP1 FARS2 FARSA FAS FASTK FASTKD5 FBXL15 FBXL18 FBXO11 FBXO42 FBXW11 FCER1A FCGR2C FCGRT FCHO1 FCRL2 FDFT1 FER FEZ2 FEZF2 FFAR3 FGF12 FGF5 FGFBP1 FGFR1 FGFR2 FGFR4 FH FHL2 FHOD3 FIBP FILIP1L FKBP2 FKBP3 FKBP5 FKBP9 FLNB FLT1 FLT3LG FLT4 FOLR3 FOXD2 FOXJ1 FOXJ3 FOXK2 FOXN3 FOXO4 FOXRED2 FPGT FPR2 FRAT1 FRG1 FRMD4B FRMPD4 FRS3 FRY FRYL FSD1 FTSJ1 FUBP3 FUT1 FXR2 FYB1 FYN FZD1 FZD10 FZD2 G6PC3 G6PD GABARAPL1 GABARAPL2 GABBR2 GABRA3 GABRA4 GABRB1 GABRD GABRG2 GABRG3 GAD2 GADD45GIP1 GAGE1 GAK GAREM1 GAS1 GAS6 GASK1B GATA2 GATAD2A GATD3 GBP2 GCC1 GCC2 GCDH GCLM GCN1 GDAP1 GDAP1L1 GDAP2 GDE1 GEM GEMIN6 GFAP GFER GFOD1 GFOD2 GFPT1 GFUS GID4 GIMAP4 GINS1 GINS3 GIPC1 GJA5 GLB1 GLDC GLI2 GLI3 GLRX3 GLS2 GLT8D2 GLUD2 GMCL1 GMEB2 GMIP GMPPA GMPR GMPS GNA11 GNA14 GNA15 GNAI1 GNAI3 GNAS GNAZ GNB1 GNB5 GNG11 GNG13 GNL3 GNL3L GNLY GNPAT GNPDA1 GOLGA4 GOLGA7 GOLGB1 GOLT1B GON4L GPATCH2L GPATCH3 GPATCH8 GPC1 GPD1L GPER1 GPM6A GPR132 GPR135 GPR137 GPR137B GPR143 GPR157 GPR161 GPR176 GPR19 GPR20 GPR39 GPR87 GPRASP3 GPRIN2 GPT GRB14 GRIA1 GRIA4 GRIK4 GRIN1 GRK2 GRK3 GRK4 GRM1 GRM3 GRPEL1 GSE1 GSPT2 GSTM3 GTF2H5 GUCY1A1 GUCY1B1 GUF1 GULP1 GZMH H1-10 H1-2 H2AZ1 H2BC21 H2BC5 HARS1 HCCS HDAC3 HDAC6 HDHD3 HECA HEG1 HEMK2 HERPUD1 HEXA HGH1 HIC2 HIGD1B HILPDA HINFP HLA-A HLA-DRA HLTF HLX HMGA1 HMGB2 HMGCR HMGN1 HMGXB3 HNRNPA2B1 HNRNPA3 HNRNPAB HNRNPDL HNRNPF HNRNPM HNRNPR HNRNPUL1 HOXA6 HOXD9 HP HPS1 HPSE HRAS HRH3 HS1BP3 HS2ST1 HS3ST2 HSD11B1 HSD17B14 HSD17B3 HSDL2 HSPA1A HSPA1L HSPA5 HSPA8 HSPB3 HSPB8 HSPD1 HSPG2 HSPH1 HTATIP2 HTATSF1 HTRA1 HUS1 IARS1 IARS2 ICAM1 ICAM2 ICAM3 ICAM5 ICMT ICOSLG ID2 IDE IDH3A IFFO1 IFI27 IFIH1 IFIT1 IFIT5 IFNAR1 IFT22 IFT27 IFT38 IFT46 IFT81 IGF2R IGFBP7 IGHMBP2 IGSF6 IGSF9B IKBKB IKZF2 IKZF3 IL10 IL11RA IL27RA IL36R IL4R IL6 IL6ST IL7 IL7R ILF3 ILK IMP3 IMPA2 IMPACT IMPDH1 IMPDH2 INF2 ING1 ING3 INPP4B INPP5E INSIG2 INTS1 INTS13 INTS3 IPO8 IQCB1 IQCE IQSEC3 IRAK1 IRF2 IRF2BP1 ISG20 IST1 ISYNA1 ITGA1 ITGA10 ITGA4 ITGA8 ITGAM ITGB2 ITGB5 ITIH3 ITM2A ITPKC JADE1 JADE2 JMJD4 JMJD6 JPT1 JUN JUNB KAT5 KAT6B KATNB1 KATNBL1 KATNIP KAZN KCNA1 KCNAB2 KCNAB3 KCNC4 KCND2 KCND3 KCNIP2 KCNJ8 KCNJ9 KCNK12 KCNMB3 KCNV1 KCTD15 KDELR2 KDM4C KDM5A KDM5B KDM6B KDR KDSR KEAP1 KHDRBS1 KHSRP KIAA0319 KIAA0753 KIAA1549L KIF14 KIF17 KIF18B KIF20B KIF2C KIF3C KIF4A KIF5B KIF5C KIFBP KIT KLF13 KLF8 KLHDC3 KLHDC4 KLHL12 KLHL24 KLHL27 KLHL7 KLHL9 KLK1 KLK10 KLK13 KLRD1 KNOP1 KPNB1 KPTN KRABD4 KRT10 KRT16 KTN1 LAMA3 LAMC1 LAMTOR5 LANCL2 LARP1 LARP6 LARS2 LATS1 LBR LCN2 LEP LEPR LETM1 LETMD1 LGALS8 LGALS9 LGI1 LHFPL2 LIG4 LILRB1 LILRB2 LIN37 LIN7A LIPA LLGL1 LMAN2L LMBR1L LMCD1 LMO2 LOXL1 LPIN2 LPL LRBA LRCH4 LRIG1 LRIG2 LRP10 LRP2BP LRP5 LRP6 LRRC17 LRRC59 LSM14B LSM2 LSM3 LSM4 LSM7 LTA4H LTB LTBP3 LTBP4 LTF LTN1 LY6G6C LY6H LY96 MAB21L4 MACIR MACO1 MAD2L1 MAFB MAFF MAGED2 MAK MAK16 MAL MALL MANF MAP1B MAP2K3 MAP2K5 MAP3K11 MAP3K12 MAP3K13 MAP3K4 MAP3K6 MAP3K8 MAP4K3 MAP4K4 MAP9 MAPK11 MAPK13 MAPK8 MAPK8IP2 MAPK9 MAPKAPK3 MAPKBP1 MAPRE2 MARCKSL1 MARK1 MARK2 MAST3 MAST4 MAVS MBD1 MBTPS1 MCF2 MCF2L MCM3AP MCM5 MCTP2 MCTS1 MCUB MCUR1 MDH2 ME1 ME2 MED15 MED17 MED21 MED25 MED28 MED8 MED9 MEF2C MEF2D MEGF6 MEGF8 METAP2 METTL16 METTL2B METTL4 MFAP2 MFGE8 MGAT1 MGAT3 MGAT4C MGP MGST2 MGST3 MIA3 MICAL3 MICALL1 MID2 MIER2 MIIP MINDY1 MINK1 MIS18A MKKS MKRN2 MKS1 MLANA MLEC MLLT3 MLXIP MMP1 MMP2 MMP27 MMP9 MMUT MN1 MNAT1 MOAP1 MOB1A MOB3B MOCS1 MOGS MORF4L1 MORF4L2 MOSPD2 MPC1 MPHOSPH9 MPZL1 MPZL2 MRFAP1L1 MRM2 MRM3 MRPL12 MRPL17 MRPL19 MRPL20 MRPL24 MRPL3 MRPL42 MRPS16 MRPS30 MRPS31 MRPS33 MRPS34 MRPS35 MRPS7 MRS2 MRTFA MS4A2 MS4A6A MSL1 MSRB2 MSX1 MTA2 MTCL2 MTF2 MTG1 MTHFD2 MTHFD2L MTIF2 MTNAP1 MTO1 MTOR MTRF1 MTSS2 MTX2 MX1 MXD1 MXRA5 MYB MYBL2 MYBPH MYC MYCBP2 MYCT1 MYG1 MYH7B MYO15B MYO1F MYO5A MYOM2 MZB1 N4BP2L1 N4BP3 NACAD NADSYN1 NAE1 NAGK NALF2 NAP1L1 NARS2 NAT1 NBN NCAM1 NCAPD2 NCAPG NCAPG2 NCDN NCOA2 NCR3 NDC1 NDNF NDST3 NDUFA5 NDUFAF4 NDUFB2 NDUFB4 NDUFS3 NDUFV2 NECAB2 NENF NES NEU3 NEUROD2 NF1 NFATC4 NFE2 NFE2L1 NFE2L3 NFIL3 NFKBIA NFKBIE NFKBIL1 NHLH1 NINJ2 NIP7 NIPAL2 NIPAL3 NIPSNAP1 NIPSNAP3B NISCH NKRF NLRX1 NME3 NME4 NME7 NMI NMRK1 NNT NOD1 NOL11 NOL3 NOLC1 NOP16 NOTCH1 NOTCH4 NPAS2 NPC2 NPRL2 NPY NR0B2 NR1H2 NR2E1 NR2F2 NR4A1 NR4A3 NRBF2 NRDE2 NRG1 NRGN NRSN2 NRXN1 NRXN2 NSD1 NSD2 NSL1 NSUN3 NT5E NTF3 NTHL1 NTSR2 NUBPL NUCB2 NUDCD3 NUP153 NUP155 NUP160 NUP205 NUP62 NUP88 NXPH3 OAT ODC1 OFD1 OGA OLFML1 OLR1 OMG OPA3 OPCML OPN3 OR10H3 OR12D2 OR12D3 ORC2 OSBPL2 OSBPL9 OSGIN1 OSGIN2 OSTM1 OTULINL OVOL1 OXCT1 OXLD1 P2RX4 P2RX7 P2RY10 PA2G4 PACSIN2 PACSIN3 PAFAH2 PAK4 PALB2 PALS1 PANX1 PAPOLG PAPPA PARD6A PARP11 PARP2 PATJ PBK PCDH12 PCDH7 PCDH9 PCDHB12 PCDHGC3 PCGF1 PCGF3 PCID2 PCIF1 PCK2 PCLAF PCNP PCOLCE2 PCYT1A PCYT2 PDCD6IP PDCL PDE4A PDE5A PDE6B PDE8B PDGFA PDIA3 PDIA5 PDK1 PDLIM2 PDP1 PDS5B PEA15 PEBP1 PECR PEMT PER1 PEX11A PEX12 PEX26 PEX5L PFAS PFDN4 PFKFB1 PFKFB4 PFKL PFKP PGAP6 PGBD5 PGD PGLYRP4 PGM5 PGPEP1 PGRMC1 PGRMC2 PHB1 PHC2 PHC3 PHF1 PHF7 PHGDH PHIP PHKG1 PHLPP2 PI3 PI4KA PIBF1 PIDD1 PIGA PIGB PIK3IP1 PIK3R5 PILRA PIP4K2B PITPNB PKIG PKN1 PLA2G3 PLAAT3 PLAC8 PLAGL1 PLCH2 PLCL1 PLD3 PLEC PLEK PLEKHB2 PLEKHF2 PLEKHG3 PLEKHG6 PLEKHH3 PLEKHM2 PLEKHO2 PLGRKT PLK3 PLK4 PLOD3 PLP1 PLPP3 PLPPR1 PLS1 PLS3 PLSCR3 PLVAP PLXNA2 PMAIP1 PMPCA PNISR PNKP PNMA1 PNMA8A PNP PNPLA2 PNPO POFUT2 POLA2 POLD1 POLDIP2 POLE2 POLL POLR1C POLR1D POLR2F POLR2G POLR2I POLR3D POLR3G PON2 POP5 POP7 POR POU2AF1 POU3F3 POU6F1 PPA2 PPARA PPAT PPCDC PPFIBP2 PPIA PPIF PPIP5K1 PPL PPOX PPP1R13B PPP1R13L PPP1R37 PPP1R8 PPP2R2A PPP2R3B PPP2R5B PPP2R5E PPP4R3A PPP6R3 PQBP1 PRDM2 PRDM4 PRDX1 PRKAB2 PRKAG1 PRKAR1B PRKAR2B PRKCD PRKCH PRKCQ PRKG1 PRKN PRKRIP1 PRKX PRMT2 PRMT2IP PROM1 PRPF31 PRPF4 PRPF40A PRPH2 PRR13 PRR15L PRR16 PRR36 PRRC2B PRSS23 PRUNE1 PRX PSD PSD4 PSG2 PSIP1 PSMA3 PSMA5 PSMB3 PSMB7 PSMB8 PSMC3 PSMC4 PSMC5 PSMD10 PSMD12 PSMD14 PSMD4 PSMD8 PSMD9 PSME1 PSME3 PSMG1 PSMG2 PSTPIP2 PTBP2 PTCD3 PTCH2 PTDSS1 PTDSS2 PTGES PTGES3 PTGS2 PTK2B PTK6 PTP4A2 PTPA PTPN12 PTPN2 PTPN3 PTPN4 PTPRB PTPRF PTPRH PTPRM PTPRO PTX3 PUF60 PUM2 PUM3 PUS1 QDPR R3HCC1 R3HCC1L RAB11B RAB17 RAB1A RAB20 RAB21 RAB27A RAB32 RAB3GAP1 RAB40C RAB4A RAB5C RAB6B RABGAP1L RABIF RAC3 RACGAP1 RAD1 RAD23B RAD54L2 RAE1 RALGPS1 RALY RAMP3 RANBP10 RANBP3 RAP2B RAPGEF2 RAPGEF3 RAPGEFL1 RARB RARG RASA3 RASGRF1 RASIP1 RASL10A RASL11B RASSF7 RB1CC1 RBBP4 RBFA RBFOX2 RBM14 RBM15 RBM28 RBMS2 RCBTB2 RCN1 RDH11 REEP1 REEP4 REEP5 RELB RERE RESF1 RETREG3 RFC2 RFK RFNG RFX3 RFXAP RGP1 RGS17 RHOA RHOBTB2 RHOF RIC3 RIMS1 RIMS3 RMC1 RMDN1 RMND1 RMND5A RNASEH2A RNASET2 RNF115 RNF121 RNF122 RNF125 RNF14 RNF2 RNF220 RNF5 RNFT2 RNMT ROBO4 ROGDI ROM1 RP2 RPA1 RPA2 RPIA RPL11 RPL17 RPL19 RPL24 RPL28 RPL29 RPL31 RPL35 RPL35A RPL36 RPL36AL RPL37 RPL39L RPL5 RPL6 RPLP0 RPLP1 RPN1 RPP30 RPP38 RPRD1A RPS14 RPS16 RPS23 RPS24 RPS29 RPS3A RPS6KA1 RPS6KA2 RPS6KA6 RPS6KB1 RPS6KB2 RPS7 RPSA RPUSD2 RRAGB RREB1 RSAD1 RSU1 RTF1 RTL8A RTN3 RTRAF RUNX3 RUSC1 RXYLT1 RYR2 S100A11 S100A14 S100A3 S100A8 S100PBP SAC3D1 SACK1E SACS SAMD14 SAMD4B SAMM50 SAMSN1 SAP30L SATB1 SATB2 SBF1 SBSPON SCAMP4 SCAMP5 SCARB2 SCARF1 SCCPDH SCD SCML1 SCN2B SCN3B SCN4A SCN8A SCNM1 SCNN1A SCNN1D SCP2 SCPEP1 SCRN3 SCUBE2 SDAD1 SDC4 SDHAF3 SDHC SEC11A SEC14L5 SEC61A1 SEH1L SELENOP SELENOW SELL SEMA3B SEMA4D SEMA6B SENP7 SEPHS1 SEPHS2 SERINC5 SERPINA1 SERPINA5 SERPINA7 SERPINB3 SERPINB6 SESN1 SET SETD1B SETDB1 SF1 SF3A1 SF3B3 SFN SFPQ SFXN1 SGCB SGPL1 SH2B3 SH2D3A SH3BP4 SH3BP5 SH3GL2 SHARPIN SHC1 SHLD2 SHOC2 SHQ1 SIDT1 SIGLEC1 SIGLEC8 SIGLEC9 SIL1 SIPA1 SIPA1L1 SIRT3 SIVA1 SKAP2 SKIC2 SKIC8 SKP1 SKP2 SLAMF1 SLAMF8 SLC10A3 SLC12A2 SLC14A1 SLC14A2 SLC15A3 SLC16A2 SLC16A6 SLC1A4 SLC1A5 SLC22A17 SLC22A3 SLC25A1 SLC25A11 SLC25A12 SLC25A17 SLC25A32 SLC25A38 SLC25A44 SLC27A2 SLC28A3 SLC29A1 SLC2A11 SLC35B1 SLC35E3 SLC37A4 SLC49A3 SLC4A1AP SLC4A8 SLC6A9 SLC7A10 SLC7A4 SLC7A7 SLC8A1 SLC8A2 SLC9A5 SLCO1A2 SLIRP SLIT1 SLITRK2 SLITRK3 SLK SLTM SMARCA2 SMARCD1 SMARCD2 SMARCD3 SMARCE1 SMC4 SMCHD1 SMG5 SMO SMPDL3A SMPDL3B SMS SMU1 SMYD5 SNAP25 SNAP29 SNAPC5 SNCB SNED1 SNF8 SNIP1 SNPH SNRNP25 SNRPC SNRPD1 SNRPF SNRPG SNRPN SNU13 SNUPN SNX11 SNX13 SNX5 SNX6 SOCS1 SOCS2 SOCS7 SOD1 SORBS2 SORBS3 SOS1 SOX12 SOX15 SOX18 SOX2 SOX9 SP110 SP4 SPAG6 SPAG7 SPAG9 SPDL1 SPR SPRING1 SPRY2 SPRY4 SPSB3 SPTAN1 SPTB SPTBN5 SPTLC1 SPTLC2 SQOR SQSTM1 SRBD1 SRCAP SRD5A1 SRGAP3 SRP54 SRP72 SRP9 SRPK3 SRPRB SRRT SRSF10 SRSF3 SS18L1 SSBP1 SSBP2 SSH1 SSH3 SSNA1 SSR1 SSX7 ST3GAL2 ST3GAL5 ST6GAL1 ST6GALNAC2 ST8SIA3 STAM STAMBP STAP2 STIMATE STK10 STK24 STK25 STOML1 STOML2 STRADA STRN3 STS STX2 STX6 STX7 STXBP1 STXBP5L STXBP6 SULT2B1 SUMO3 SUOX SUPT16H SUPT20H SUPT6H SUSD4 SYK SYNE2 SYNGR3 SYNPO SYP SYT13 SYT17 TACC3 TACO1 TADA3 TAF10 TAF13 TAF1A TAF9 TAL1 TARS1 TASL TASOR2 TATDN2 TBC1D10B TBC1D17 TBC1D2B TBC1D4 TBC1D8B TBCC TBCD TBL2 TBP TBX19 TBX2 TBX6 TBXA2R TCEAL2 TCERG1 TCF25 TCF7L1 TCIRG1 TCP1 TCP11L1 TCTA TCTN1 TDG TDP1 TDP2 TEFM TENM4 TENT5A TEP1 TERF2 TERF2IP TET3 TEX14 TEX264 TF TFB2M TFDP1 TFE3 TFPI TFRC TGFBR3 TGM2 TGM3 THAP10 THAP3 THOC2 THOC7 TIAL1 TIAM1 TIPIN TJAP1 TJP3 TK1 TK2 TLCD3A TLE1 TLE3 TLL2 TLN2 TLR3 TLR5 TLR6 TM2D3 TM6SF1 TM9SF3 TMC5 TMC6 TMCO1 TMED1 TMED10 TMED2 TMED3 TMED9 TMEFF1 TMEM11 TMEM120B TMEM126B TMEM127 TMEM147 TMEM164 TMEM183A TMEM184C TMEM187 TMEM248 TMEM258 TMEM33 TMEM35A TMEM39A TMEM39B TMEM40 TMEM41B TMEM53 TMEM8B TMEM97 TMLHE TMOD2 TMPRSS3 TNC TNF TNFAIP1 TNFAIP3 TNFRSF10B TNFRSF11A TNFRSF12A TNFRSF1B TNFRSF21 TNFSF13 TNFSF8 TNKS2 TNNI3 TNPO3 TOM1L2 TOMM70 TOP2A TOPBP1 TOR3A TOR4A TOX TOX4 TP53AIP1 TPCN1 TPD52L2 TPK1 TPST1 TPST2 TPX2 TRADD TRAF3 TRAF6 TRAK2 TRANK1 TRAPPC4 TRAT1 TREM2 TRIM15 TRIM2 TRIM21 TRIM28 TRIM36 TRIM45 TRIM46 TRIM62 TRIP13 TRIP6 TRMT13 TRMT1L TRMT61A TRMU TRO TROAP TRPV2 TRPV4 TSC22D2 TSEN2 TSEN34 TSGA10 TSKU TSLIG3A TSNAX TSPAN1 TSPAN14 TSPAN8 TSPYL1 TSR1 TTC1 TTC19 TTC23 TTC38 TTC39A TTC9 TTLL7 TUBA8 TUBB TUBB4B TUBG1 TULP3 TULP4 TUT1 TXLNA TXLNG TXNL4A TXNL4B TXNRD1 TYRO3 TYRP1 UAP1 UAP1L1 UBE2C UBE2D1 UBE2E1 UBE2L6 UBE2M UBE2Q1 UBE2S UBL3 UBR7 UBTD1 UBXN2B UBXN6 UCK2 UCP2 UFC1 UFL1 UGP2 ULK1 UNC5B UNC5C UPF1 UPF3A UPK1A UPP1 UQCRC1 UQCRQ URB1 URB2 URGCP USB1 USP1 USP10 USP13 USP15 USP19 USP27X USP33 USP36 USP49 USP6NL USP8 UTP11 UTP20 UTP3 UTP6 UXT VAMP5 VAPA VAPB VARS1 VAV1 VAV3 VCP VCPIP1 VEGFB VEZF1 VGLL3 VKORC1 VPS11 VPS13B VPS35 VRK2 VWA5A WBP4 WDR13 WDR18 WDR19 WDR33 WDR43 WDR45 WDR6 WDR62 WDR7 WDR74 WDR76 WDR77 WFDC1 WHR1 WIF1 WIPI1 WIPI2 WNT5B WNT7A WSB1 WSB2 WSCD1 XBP1 XK XPA XPNPEP1 XPOT XRCC5 XYLT2 YAP1 YBX1 YIF1A YIPF2 YIPF3 YJU2B YME1L1 YPEL5 YRDC YTHDC1 YTHDF1 YTHDF3 YWHAB ZAP70 ZBED2 ZBED5 ZBED8 ZBTB16 ZBTB18 ZBTB22 ZBTB24 ZBTB25 ZBTB43 ZC3H12A ZDHHC13 ZDHHC14 ZDHHC24 ZEB1 ZFAND3 ZFAND5 ZFAND6 ZFP2 ZFP37 ZFPM2 ZFTRAF1 ZFYVE26 ZFYVE9 ZKSCAN4 ZKSCAN5 ZKSCAN8 ZNF106 ZNF112 ZNF133 ZNF135 ZNF14 ZNF140 ZNF154 ZNF185 ZNF195 ZNF217 ZNF219 ZNF222 ZNF225 ZNF234 ZNF235 ZNF267 ZNF273 ZNF274 ZNF3 ZNF318 ZNF337 ZNF33B ZNF350 ZNF354A ZNF385D ZNF394 ZNF408 ZNF428 ZNF430 ZNF440 ZNF442 ZNF446 ZNF45 ZNF467 ZNF473 ZNF510 ZNF532 ZNF586 ZNF589 ZNF592 ZNF606 ZNF609 ZNF667 ZNF668 ZNF671 ZNF672 ZNF688 ZNF710 ZNF764 ZNF770 ZNF79 ZNF93 ZNHIT2 ZNHIT3 ZNHIT6 ZSCAN32 ZSCAN5A ZSWIM1 ZXDC ZZEF1
